Paper: PMC5619706
Gene lists read by software from the paper's tables and supplementary files (Rummagene). Names were converted to human gene symbols, whatever the organism studied; row order is not kept.

Column: pgen.1006973.s011.xlsx-BridGE_pathways-Unnamed_5
Caption: FDR < 0.05, we discovered a total of 25 pathways across the five cohorts (**S11A Table**)  Comparison between BridGE pathways with GWAS breast cancer SNPs.List of pathways identified by BridGE across 5 different cohorts with FDR≤0.25 and their link to GWAS genes.(XLSX)  Click here for additional data file
Genes (14): TGFBR2, CCND1, ELL, ITPR1, MAP3K1, ESR1, PRKACB, TAB2, TCF7L2, PIGH, PLCG2, COL1A1, TERT, BRCA2
